Source: Rummagene, which extracts columns of genes from supplementary tables. Genes are given as human symbols even where the study used another organism, and not in the table's order.

Genes (12): B3GALT4, B4GALNT1, CD44, IRS2, NEU3, NOS3, SNAI1, ST3GAL2, ST3GAL5, ST8SIA1, TAGLN, TCEAL1
Column: oncotarget-09-5562.nxml--Gene
Caption: real-time PCR system (Applied Biosystems). Primer sets for real-time PCR are listed in Table **1**  List of primer sets for real-time PCRST3GAL5B4GALNT1ST8SIA1B3GALT4ST3GAL2NEU3IRS2FSP1CD44SNAILaSMASM22N-CADHERINvWFeNOSp16p21p53β-ACTIN

Paper: PMC5814158
